Paper: PMC3663662
Source: Rummagene, which extracts columns of genes from supplementary tables. Genes are given as human symbols even where the study used another organism, and not in the table's order.

Column: 1742-6405-10-11.nxml--Gene_symbol
Caption: used to isolate DNA and assess the presence of CCR-2 V64I, CCR-5 Δ32, and CX3CR-**1**  Summary of taqman® gene expression assays used in this study*CX3CR1CCR2CXCR4CCR5GAPDH
Genes (5): CCR2, CCR5, CX3CR1, CXCR4, GAPDH
